Paper: PMC7917948
Source: Rummagene, which extracts columns of genes from supplementary tables. Genes are given as human symbols even where the study used another organism, and not in the table's order.

Column: ijms-22-01837.nxml--Gene_Name
Caption: narrowed down the number of identified transcription factors to 17, targeting 21 different TFBS (**Table 4**)  Summary of transcription factor binding sites (TFBS) identified with Jaspar2020 and relative profile score threshold of 85% on 30 November 2020. Matrix ID, names of targeting transcription factors, relative scores, start and end position, strand information and respective binding sequences are included. A relative score of 1 represents the maximum likelihood sequence for the motif. TFBS newly created by the variant and thus exclusively present in HDAC5MUT sequence are annotated as MUT, whereas TFBS destroyed by the variant and thus exclusively present in HDAC5WT sequence are annotated as WTASCL1(var.2)EHFMZF1NKX2-8SNAI-1SNAI-2SOX18SP1SPI1TBX3TBX4TBX6TCF12(var.2)TCF3TCF4TFAP2ATFAP2C(var.3)
Genes (8): ACTN2, CCNT2, CLK1, DDX17, FH, LRRC8C, SEMA4B, TJP1

Column: ijms-22-01837.nxml--Name
Genes (12): EHF, MZF1, NKX2-8, SOX18, SP1, SPI1, TBX3, TBX4, TBX6, TCF3, TCF4, TFAP2A
